Source: Rummagene, which extracts columns of genes from supplementary tables. Genes are given as human symbols even where the study used another organism, and not in the table's order.

Genes (12): ABL1, BCL9, CD74, ERBB3, GLI1, HOXC13, NPM1, NR4A3, NUP98, PDGFRB, TAF15, TNC
Column: 41467_2024_47606_MOESM1_ESM.pdf-66-FLT4

Genes (13): ATF1, CSF1R, DDIT3, FGFR4, GNAQ, HOXC11, PDGFB, SET, SETDB1, STAT6, SYK, TAL2, TCF7L2
Column: 41467_2024_47606_MOESM1_ESM.pdf-67-TLX3

Genes (9): ERBB2, ETV4, HRAS, NRAS, NT5C2, RARA, STAT3, TLX1, USP6
Column: 41467_2024_47606_MOESM1_ESM.pdf-68-BRD3

Genes (74): AKT1, ARHGAP5, ATR, BAZ1A, BMPR1A, BRAF, CACNA1D, CCNC, CCR4, CDKN2A, CNTNAP2, CNTRL, CREB3L2, CREBBP, CTNNB1, DCC, EPHA7, ERCC4, ERCC5, ETV1, FAM131B, FANCG, FHIT, FOXA1, FOXO1, GPC5, GRIN2A, HNRNPA2B1, KAT6B, KLF4, LATS2, LCP1, LEPROTL1, MALT1, MAP2K1, MET, MLH1, MLLT3, MN1, MUC16, MYD88, MYH11, MYO5A, NCKIPSD, NCOA4, NFIB, NKX2-1, NR4A3, NUTM2B, PAX5, PIERCE2, PML, POT1, PSIP1, RB1, RHOA, SETBP1, SETD2, SMAD2, SMAD3, SMAD4, SMARCA4, SMO, SND1, SOX21, SS18, STAG1, TAL2, TCF12, TGFBR2, TNC, XPA, ZMYM2, ZNF521
Column: 41467_2024_47606_MOESM4_ESM.xlsx-significant_genes-Unnamed_4

Genes (55): A1CF, AKT1, ARHGAP5, BAZ1A, BCL11B, BCR, CCR4, CHST11, CPEB3, CTNNB1, CYP2C8, DCC, DICER1, ETV1, FAS, FOXA1, FSTL3, GNA11, GNAS, GOLGA5, GPHN, HIF1A, HSP90AA1, KIF5B, MALT1, MAP2K1, MAX, MLH1, MUC16, MYD88, MYO5A, NCKIPSD, NIN, NKX2-1, PIERCE2, PML, RAD51B, RHOA, SETBP1, SETD2, SIX1, SMAD2, SMAD3, SMAD4, SMARCA4, SS18, SS18L1, TCF12, TCL1A, TGFBR2, TLX1, TRIP11, TSHR, ZEB1, ZNF521
Column: 41467_2024_47606_MOESM4_ESM.xlsx-significant_genes-Unnamed_11

Genes (176): ABI1, AKT1, AKT2, ALK, APC, ARID2, ASXL2, ATIC, AXIN1, BARD1, BAX, BAZ1A, BCL11A, BCL11B, BCL9, BCR, BIRC6, BRCA2, BRD4, CBLB, CCNB1IP1, CCNE1, CCR4, CD209, CDH17, COX6C, CPEB3, CREBBP, CSMD3, CYP2C8, DAXX, DCC, DCTN1, DDR2, DGCR8, DICER1, EIF4A2, EML4, EP300, EPAS1, EPHA3, ERCC3, ERCC4, ERG, ETNK1, EXT1, FAM135B, FANCC, FANCF, FAS, FBLN2, FCRL4, FEV, FGFR2, FGFR3, FKBP9, FLCN, FOXA1, FOXP1, FSTL3, FUS, GAS7, GATA3, GNA11, GOLGA5, GPC5, GRIN2A, GRM3, H3C2, H4C9, HLA-A, HNF1A, HSP90AA1, IKZF1, IL21R, ISX, JAK3, KDSR, KIF5B, KLF4, KLF6, KLK2, KRAS, LARP4B, LATS2, LPP, LRP1B, LSM14A, LZTR1, MALT1, MAP2K4, MAPK1, MB21D2, MDM2, MECOM, MET, MGMT, MITF, MLLT10, MLLT11, MLLT6, MUC1, MUC16, MYC, MYH11, MYH9, MYOD1, NBEA, NBN, NCOA1, NCOR1, NCOR2, NF2, NKX2-1, NR4A3, NUTM2B, OLIG2, PABPC1, PATZ1, PBX1, PCBP1, PDE4DIP, PER1, PHOX2B, PIK3CA, POLE, POT1, POU5F1, PPFIBP1, PPP2R1A, PRKCB, PRRX1, PTPRB, RAD21, RANBP2, RECQL4, RGPD3, ROBO2, RUNX1, RUNX1T1, S100A7, SFRP4, SIX2, SLC34A2, SMAD4, SMARCA4, SMARCB1, SRGAP3, STRN, TAF15, TAL2, TBL1XR1, TCL1A, TEC, TFG, TGFBR2, TLX1, TMPRSS2, TNC, TP53, TP63, TPM3, TPM4, TRIM27, TRIP11, TSHR, U2AF1, UBR5, USP44, WNK2, WT1, XPA, XPC, ZEB1, ZMYM2, ZNF429
Column: 41467_2024_47606_MOESM6_ESM.xlsx-Significant_Changes-Unnamed_14

Genes (442): A1CF, ABI1, ABL1, ABL2, ACKR3, ACSL6, ACVR1, ACVR2A, AFF1, AFF3, AFF4, AKAP9, AKT1, AKT2, AKT3, ALK, APC, ARHGAP26, ARHGAP5, ARHGEF10, ARHGEF12, ARID1A, ARID1B, ARID2, ASPSCR1, ASXL1, ASXL2, ATF1, ATIC, ATP1A1, ATR, AXIN1, AXIN2, B2M, BARD1, BAX, BAZ1A, BCL10, BCL11A, BCL11B, BCL9, BCLAF1, BCR, BIRC3, BIRC6, BMP5, BMPR1A, BRAF, BRCA2, BRD4, BRIP1, BTG1, CACNA1D, CAMTA1, CANT1, CARD11, CASP3, CASP8, CASP9, CBFA2T3, CBL, CBLB, CCDC6, CCNB1IP1, CCNC, CCND1, CCND2, CCND3, CCNE1, CCR4, CD209, CD28, CDC73, CDH1, CDH11, CDH17, CDK4, CDK6, CDKN2A, CEP43, CHD2, CHST11, CLTC, CNBD1, CNTNAP2, CNTRL, COL1A1, COL2A1, COL3A1, COX6C, CPEB3, CREB1, CREB3L1, CREB3L2, CREBBP, CRNKL1, CSMD3, CTNNA2, CTNNB1, CTNND2, CUL3, CUX1, CXCR4, CYLD, CYP2C8, DAXX, DCC, DCTN1, DDB2, DDR2, DEK, DGCR8, DICER1, DROSHA, EBF1, ECT2L, EGFR, EIF4A2, ELF3, ELN, EML4, EP300, EPAS1, EPHA3, EPHA7, ERBB3, ERBB4, ERC1, ERCC3, ERCC4, ERCC5, ERG, ESR1, ETNK1, ETV1, ETV6, EXT1, EXT2, EZR, FAM131B, FAM135B, FANCC, FANCE, FANCF, FANCG, FAS, FAT1, FAT4, FBLN2, FBXW7, FCRL4, FEV, FGFR1, FGFR2, FGFR3, FHIT, FKBP9, FLCN, FLT4, FNBP1, FOXA1, FOXO1, FOXO3, FOXP1, FSTL3, FUBP1, FUS, GAS7, GATA3, GMPS, GNA11, GNAQ, GNAS, GOLGA5, GPC5, GPHN, GRIN2A, GRM3, H3-3A, H3-3B, H3C2, H4C9, HERPUD1, HEY1, HIF1A, HIP1, HLA-A, HLF, HMGA1, HMGA2, HNF1A, HNRNPA2B1, HRAS, HSP90AA1, IDH1, IDH2, IKZF1, IL2, IL21R, IL6ST, IL7R, IRF4, ISX, ITGAV, ITK, JAK1, JAK2, JAK3, JAZF1, JUN, KAT6B, KDM5A, KDSR, KIF5B, KLF4, KLF6, KLK2, KMT2C, KRAS, KTN1, LARP4B, LATS1, LATS2, LCK, LCP1, LEF1, LEPROTL1, LIFR, LMO1, LMO2, LPP, LRIG3, LRP1B, LSM14A, LZTR1, MACC1, MALT1, MAML2, MAP2K1, MAP2K4, MAP3K1, MAPK1, MAX, MB21D2, MDM2, MDM4, MECOM, MEN1, MET, MGMT, MITF, MLF1, MLH1, MLLT10, MLLT11, MLLT3, MLLT6, MN1, MNX1, MPL, MSI2, MTOR, MUC1, MUC16, MUTYH, MYB, MYC, MYCL, MYD88, MYH11, MYH9, MYO5A, MYOD1, NBEA, NBN, NCKIPSD, NCOA1, NCOA2, NCOA4, NCOR1, NCOR2, NDRG1, NF1, NF2, NFE2L2, NFIB, NIN, NKX2-1, NOTCH1, NOTCH2, NR4A3, NRG1, NTRK3, NUMA1, NUP214, NUTM1, NUTM2B, OLIG2, PABPC1, PAFAH1B2, PATZ1, PAX5, PAX7, PAX8, PBX1, PCBP1, PCM1, PDE4DIP, PER1, PHOX2B, PIERCE2, PIK3CA, PIK3R1, PIM1, PML, PMS1, POLE, POLG, POLQ, POT1, POU5F1, PPFIBP1, PPM1D, PPP2R1A, PPP6C, PRDM1, PRDM16, PRDM2, PREX2, PRF1, PRKAR1A, PRKCB, PRRX1, PSIP1, PTK6, PTPN6, PTPRB, PTPRC, PTPRD, PTPRK, PTPRT, PWWP2A, QKI, RAD17, RAD21, RAD51B, RANBP2, RAP1GDS1, RB1, RBM15, RECQL4, RET, RFWD3, RGPD3, RGS7, RHOA, RNF213, RNF43, ROBO2, RPL5, RSPO2, RSPO3, RUNX1, RUNX1T1, S100A7, SBDS, SDC4, SDHA, SET, SETBP1, SETD2, SF3B1, SFPQ, SFRP4, SGK1, SH2B3, SIRPA, SIX1, SIX2, SLC34A2, SMAD3, SMAD4, SMARCA4, SMARCB1, SMO, SND1, SOX21, SPECC1, SPEN, SRC, SRGAP3, SRSF2, SS18, SS18L1, STAG1, STRN, SUZ12, SYK, TAF15, TAL2, TBL1XR1, TCEA1, TCF12, TCL1A, TEC, TERT, TET1, TET2, TFG, TGFBR2, TLX1, TMEM127, TMPRSS2, TNC, TNFAIP3, TP53, TP63, TPM3, TPM4, TPR, TRIM27, TRIM33, TRIP11, TRRAP, TSHR, U2AF1, UBR5, USP44, USP8, WIF1, WNK2, WT1, WWTR1, XPA, XPC, YWHAE, ZBTB16, ZEB1, ZFHX3, ZMYM2, ZNF429, ZNF479
Column: 41467_2024_47606_MOESM6_ESM.xlsx-All_Bins-drivergenes

Genes (27): ACKR2, ARHGEF15, ATP5PF, C12orf57, C2, C6, C6orf47, C7, C9, CD80, CENPX, CLIC1, ENPP3, F10, F11, F2, F3, F5, F8, F9, HSPB8, MSH5, NDUFA2, PLEKHM1, SEMA4D, USE1, WHR1
Column: 41467_2024_47606_MOESM6_ESM.xlsx-FACS_derived_Ploidy-derived

Genes (11): APC, ATM, CIC, EGFR, EP300, KMT2C, MAP2K4, NCOR1, NRAS, PIK3R1, SPEN
Column: 41467_2024_47606_MOESM6_ESM.xlsx-All_identified_mutations-Gene_refGene

Genes (44): A1CF, ABL1, ATF1, BCL9, BRAF, BRD3, CCR7, CD74, CDK4, CSF1R, DDIT3, ERBB2, ERBB3, ETV4, FGFR4, FLT4, GLI1, GNAQ, HMGA2, HOXC11, HOXC13, HRAS, NPM1, NR4A3, NRAS, NT5C2, NUP98, PDGFB, PDGFRB, RARA, RET, SET, SETDB1, STAT3, STAT6, SYK, TAF15, TAL2, TCF7L2, TLX1, TLX3, TNC, UBB, USP6
Column: 41467_2024_47606_MOESM7_ESM.xlsx-Hobor_et_al_2024_siRNA_used-Gene_Symbol

Paper: PMC11176322
